Paper: PMC7324535
Source: Rummagene, which extracts columns of genes from supplementary tables. Genes are given as human symbols even where the study used another organism, and not in the table's order.

Column: fnagi-12-00165.nxml--Gene_symbol
Caption: hsa_circ_005537 was most downregulated. Here we presented the top five upregulated and downregulated circRNAs (**Table 3**)  Biological information for the top five upregulated and downregulated circRNAsCPNE1UBE3BELF1ITSN1ZNF10CDC25CGRAMD4USP33AC114755.7UBA2
Genes (9): UBE3B, ITSN1, CPNE1, GRAMD4, UBA2, CDC25C, ZNF10, ELF1, USP33
